Gene lists read by software from the paper's tables and supplementary files (Rummagene). Names were converted to human gene symbols, whatever the organism studied; row order is not kept.

Genes (197): IRF1 E4F1 BSX EGR1 RUNX1 CREB1 HNF1A FOXJ2 TP53 HENMT1 FOXK1 MYF5 GUCY2D CUX1 EOMES ESR2 ETS1 NR5A2 RORA FOXO1 PLAU HNF4A NANOG NFYA CEBPD MAFB VSX2 PKNOX1 TAL1 SRF PRRX1 HOXA5 GATA1 LMO2 GBX2 FOXJ1 NR1H4 RARA PAX4 POU3F2 HOXA10 ETV7 SMAD1 ZNF513 HOXD8 MAF EHF POU6F1 WT1 NKX3-1 ITGAL ISL2 RBPJ ZNF143 TBXT KLF7 OTX2 NKX2-1 HOXB8 HOXC10 CEBPB TFAP2A MNX1 RREB1 E2F1 PRRX2 SOAT1 HOXB4 SF1 TGIF1 OTX1 ELK1 BARX2 PAX7 DBX1 RAB40B HOXA13 BARX1 LHX3 NRF1 NR4A2 RFX1 JUND NHLH1 MEIS2 ZBTB18 POU4F3 DLX3 POU5F1 TFAP4 NFIC PATZ1 SPDEF HOXB6 BACH2 EN1 ZEB1 FOXD3 SPI1 NR5A1 LHX8 PDX1 FEV ATF3 DLX5 NFE2 ESR1 ARNT HOXC9 TCF3 ATF6 LHX4 FOXA1 TEAD1 ELF2 HOXC6 PPARG HSF1 FOXC1 RUNX2 JDP2 NKX1-1 CRX DLX2 FOXD1 MSX1 GBX1 ELF1 PPARA PAX5 ATF4 SP1 HMX1 HOXA9 ONECUT1 ARID3A DBX2 JUNB REST BACH1 TBX5 CDX2 INSM1 ELF3 MAFK HOXA7 TLX2 PBX1 GSC ASCL2 NR1H3 POU3F4 CTCF PAX6 ZBTB14 HERPUD1 ISX NR6A1 MSX2 ESX1 MYC HOXD10 HOXB3 PHOX2A POU3F3 NOBOX STAT1 FOSB SOX1 GABPA MEF2A VAX2 GLI1 ATF1 NKX6-1 TCF12 JUN GFI1 SP4 HOXB13 EBF1 ALX1 PITX1 PLAGL1 ZIC1 HOXA3 POU2F1 BARHL1 FOS HOXB7 HOXB9 ESRRA DMBX1 RXRA SIX1 PITX3 YY1
Column: 41598_2021_83015_MOESM4_ESM.xlsx-Transcription_factor-Analysis_Transcription_factor
Caption: There are 965 DEGs in chronic pancreatitis (Table **S3**)  Supplementary Table S3

Genes (1970): CA2 NUP93 CBLB H4C12 CLPS NDEL1 ACTN1 PACRG TRIM15 NKRF CRISP2 RFTN1 GLRB P2RX3 PLAUR P4HB PGK1 RPL34 ZNF711 ZMIZ1 RSAD2 PAQR3 DRC3 TPBG ACP5 BCKDK IGF1 ACAP1 E2F3 CDH18 IL1R1 ATP12A SLC7A5 NECTIN1 AGT ASAP2 STC1 PHTF1 C1QB ADARB1 SCG2 AOC3 SFN HSD17B8 RASGRP1 MATN2 CCT4 MXRA8 NRTN MYO6 SCAP MAPK1IP1L SERPINE2 EIF2S2 HOPX JUNB PHLDA1 ARHGDIB HSPD1 FGL1 SLC35A3 SCTR NOTCH3 LGALS3BP ITGAL NFKBIA SERPINB8 CD79A COL4A3 UBE2S SERPINB6 RPL36A PTCH1 RIT2 CD74 KCNJ2 EVI2B CLNS1A XYLB PFAS CD52 COMP RPL11 SEMA6C CEMIP LDHB GMFG PDE9A NID2 MGAT5 SDS SOX4 GYS1 TFDP2 CTNNBIP1 IGFBP4 EEF1B2 MRPL40 BNIP2 RAB40A HAX1 CYBB CELSR1 POLA2 RNF40 VOPP1 CCL19 ICAM5 SLC8A2 EIF5AL1 TUBB4A MOXD1 CCDC181 NID1 FASN PPY CPS1 TMCO6 RBP1 ERCC4 NEK3 LETMD1 SLC16A1 MDFI FXYD1 NXT2 AHDC1 POMZP3 ENTPD5 EZH2 SCN2B DVL3 RPS10 ITPR3 PPP1R12A BCL9 EEF1D S100A8 SFRP1 AIPL1 ANGEL1 CLEC2B BST2 BAZ1A THAP12 FGFBP1 RYBP OAS2 TSC22D1 LYRM1 ADGRE5 GPR17 ZNF688 TRHR GABRG2 ST3GAL5 ENC1 CYTH1 AQP8 DDX27 TOE1 F11 ZFR2 UHRF2 ALDH1B1 IRX3 LPIN2 IAPP H2AC7 TBKBP1 FCGR1A SPDEF CRLF3 TRRAP MT3 PSMD6 UGT2B7 RPL15 CXCL13 GAPDH MAPK7 NOS1 ACVR2B CYP1A2 GPNMB SEMG2 MPST CKM CORO1A SLC27A2 MRNIP CD180 SLPI ETS2 PRSS3 SYNE1 RFPL1 N4BP1 CPA2 TYROBP DPEP1 P3H3 ABCA8 MEF2C STK17B S100A10 RPL17 RPL3L GCAT PIGF SFTPB RPS13 GNAI2 AGTPBP1 SUPT4H1 IFT20 TMPRSS2 CLDN4 FAP FGF3 FEN1 APOC1 MED1 ENTPD3 LY75 CLDN3 CREM GLRX3 GSAP CHN1 LMO4 SRSF2 PACSIN2 LIAS PHC2 MAF EPPIN NEDD9 SULF1 DHRS12 FN1 MAPK13 AFAP1 SH3BGR TRAF1 SPRY1 KLK11 COL13A1 RNF24 TDO2 F13B THAP3 IGFBP7 CXCL10 TXNRD2 CBFB OLFML2B IL2RG RFXAP RPL27A PQBP1 NR4A3 CCL8 RBM5 FUS REG1A ARFGAP3 STAT1 GABBR1 SOX1 CD70 IFT88 TNFRSF11B GNPDA1 HECTD4 MSN BCL2A1 GP2 H1-3 EDNRA CEP57 PROP1 PTPN20 MMP8 GMDS PADI2 EGR3 HSPG2 FCMR NCKAP1L ATP2B1 CYP11B2 GTF3A MAOA ACSM3 PCK2 S100A7 PARP4 PTPRC CEACAM1 TLN1 RLN2 MTUS1 APLP2 ARF6 NCLN LGALS2 IFITM2 SECTM1 TSC22D3 IFI16 SAT1 SSR4 RHOH HACL2 TNNT2 LCP2 HMOX1 MIA HMX1 COL6A2 SLC39A8 CRISP1 RPL18 AZGP1 LGALS4 ACTG2 PAIP2B LHB POU2AF1 IFITM3 FOS CEBPB AKR1B10 H2AC12 ME2 TM7SF2 RGS6 BCAT2 RGS5 ADAM28 RPL29 CEP104 GUCY2D PDLIM7 MYCL ALOX12B MAP2 NALF2 SULT2A1 LPL SERPINB5 CCL21 FDX1 STOM EPHA3 ZBED4 CHRNA7 ACRV1 KLF6 ELF4 SLC22A3 PTPRCAP SFI1 ADGRB3 NR4A2 TSPAN8 MT1G FBN1 FNBP1 DEGS1 IL2RB CD37 HSD11B1 SMPDL3A APOD NTHL1 LEFTY1 CXCR3 ACOX2 PTK7 ALDH3B1 CLCN1 GPR20 CDC25A ADAMDEC1 TGFBR2 PDE4D MYD88 GDI2 FRZB CRELD1 ATP1B3 GALE LAMC1 PHLDB1 TNNC2 DUSP8 TNFRSF11A BMPR1B CTSE RPGRIP1 NAMPT CSDC2 RNF216 RIT1 ETV1 DDR2 SLC11A2 LY6E PNP DMD TMPRSS6 PUM1 TENT4A WSB1 SLC16A3 SERPINI1 GJB1 CRAT SCNN1A GNRH2 DPYSL3 MMP12 CLIC2 FMOD C5 ZNF365 COX5B RARRES2 CELA2B FCGR2B TRAM2 GLB1L2 MBTPS2 SELL VIL1 GPRC5A ENO2 MTMR11 GH2 JCHAIN WBP1L KIF1C PAH ARMC8 MXRA5 ERBB4 PPEF2 GRN C9 CRYAA HERPUD1 RUNX3 CDH17 TGFBRAP1 HSD17B4 RPL22 HLA-DQA1 XCL2 UST H1-4 COLGALT2 PLIN2 PALM AOAH SLIT2 CFB SCRG1 IQSEC3 NMU ANGPTL7 PYROXD1 HLA-DRB4 ECI1 CCDC28A DAZL CTCF IFI27 PSMB8 HLA-B SCHIP1 EXOSC9 TBP SLCO2A1 HMBS GNA15 BTRC CYP4B1 ADRA2A UBQLN2 ZC3H14 TGFBI MT1F PPM1E ALDOB DOCK10 PMP22 TRPC1 SIT1 MT1X TOM1L1 SCGB1D1 CAPN5 ERLIN2 ZWINT CCNO SLC33A1 GRPR ITGBL1 KIF2C TULP3 ZIC1 DSP XK TMSB10 RPS17 HLA-E FOXC1 WDR46 ASGR2 EI24 RGS10 INHBB SERPINA3 DPYSL2 PPAT POSTN FSCN1 HLA-DPB1 SLC25A6 ZNF267 PALM2AKAP2 AKAP12 CRYZ SV2C SERP1 TAP1 SLC39A14 RBMS1 HIC1 KPLCE RPS18 ASPA S100A4 MAFF TSPO DDX51 COL14A1 HLA-DQB1 OARD1 TRPV6 CFHR4 FAM149B1 CDS1 GBX1 GRIN2D S100A12 PRSS23 MUC2 TRIM38 CCL5 ART4 MTIF2 CXCL9 KHK IFT70A BMP2K AGR2 DDC SCNN1D CPA3 MARCO GLRX CNN1 PFKP ADAM10 GRIA1 PTGIS AP1S2 ALOX5AP SH2B3 HCN2 CEACAM6 BNIP1 KLK10 PREPL KDM6B BNIP3 CX3CR1 TNNI1 DBF4 AREG SMC4 THBS1 HTN3 TWIST1 EIF4H ATP8B1 RSL1D1 TXNL1 IRS1 PRKAR1A MAP1A GPM6B INSIG1 GCG TLN2 RPL36AL RPS2 PROM1 EFEMP1 FOXO1 NUCB1 KLF5 NUCB2 KIF14 EPHX1 CCT8 HABP2 EPS8 PRM1 ADAM21 FZD7 PCGF1 GRB14 MRPS18B GZMK PARP3 SCFD1 TTC28 IGBP1 DAB2 LAMB3 SON SLC10A2 NAB1 RAB40AL PNLIPRP1 KRT83 ANXA9 XPO1 NPY MXD1 CAP1 LST1 PHYH EFNB2 GBA1 SAMD4A LPCAT4 UCN SF3B3 PMPCB PLAU IGFBP6 CKS2 B3GAT3 DKK3 PRKCH MT1E CCN2 SDC1 DCAF4 USPL1 ACTC1 CD2 SLC67A2 PRCC LILRB4 AIF1 KIF11 TPM2 SOX15 NT5E CLIC4 ADAMTS3 TGM2 ZFR AOC1 PLAAT4 ABLIM1 ARFIP2 CAPZB CFL1 ISG20 BST1 MAP3K8 SERPINE1 ITGA7 GLRA2 GP9 CTPS1 FGL2 VPS37A GALT SVEP1 RRS1 NKX2-8 SP110 IL18R1 MCFD2 RPL9 STAR SLC26A3 E2F2 TMT1A PSMB9 SYT11 MX2 TMEM47 ABCG1 RARRES1 BIK TST AHNAK2 TNFAIP2 COL1A1 IQCE TPX2 UGT1A10 EMP3 CYBA EVI2A PHLDA2 PRDX4 RBMS3 MSI1 ZNF195 SLC19A2 COL3A1 TSPAN1 UBE2L6 NFATC2IP ACTB FOXM1 C1R EGR2 LYN INS KPNA1 TMEM106C PCCA PTPRU MX1 COG5 LOXL1 CSNK2A2 SH3BP5 H1-2 MARCKSL1 RXYLT1 HLA-DOB ZFP36L2 RALY MOB1A GATM CSPG5 SYNM FLOT1 BTN3A2 FARS2 OLFM4 ARPC5 R3HDM1 RNASE1 CCDC69 LEF1 PDCD4 CYFIP2 ADAMTS2 B3GALT2 HCLS1 LAMA4 PGLYRP1 NEBL THEMIS2 TNFSF12 CD53 ICMT C3AR1 CDX1 NLRP1 MAGEA12 RPL3 SERPINA1 TMEM158 DNM1 KCNK1 RND3 PRPF19 MBNL1 MYOF IFNB1 MGLL FOLR2 IKBKG CD151 OR2J2 MAST4 GRIA3 SCGB1A1 LYRM9 ZNF35 RPS29 IER2 WEE1 BDKRB2 FAM149A C1S FMO5 ADCY3 NAP1L3 EEF1G LSAMP THBD TNFAIP3 TCN1 CXCL2 ICA1 CHRDL1 GRIK5 TRIM22 HAGH BTN3A3 RRAD PAPPA SERPING1 LDB3 MYH9 AKR1C4 CHN2 RUNX1 ARHGAP4 SEMA3C HSPA1A ENG ADAM23 NR1H2 SPEN SEC61B IL9 SEL1L DPM1 LRRC15 GDF10 RAD17 TLR2 VWA5A SLC12A3 CTH CACNA1S C5orf22 PSMD11 NEU3 MS4A1 IFITM1 LEP MISP PTP4A3 CH25H TOPBP1 MRPL3 ARHGAP1 LAMA2 ZG16 OSMR HLA-DPA1 SH3YL1 ELOVL5 NDUFB5 CTRC SH2D2A KLK1 IL23A GSTA4 CD55 B2M VCAM1 DDX5 EWSR1 ZBTB7A TNPO2 PF4V1 FUT7 IL4R SGCA CD24 NMBR MFAP4 PALLD UTF1 INPP5D HPGD RAMP1 OASL ACO1 SERPINB13 DUSP6 RPL10 PKIA TAC1 MFAP5 HMGB2 CAV1 PLEKHM1 AKR1D1 SFRP4 DYRK2 FGF13 LOX VCAN MTUS2 GPR15 PTGDS CCPG1 TYRO3 EMILIN1 PRG2 IFI30 TBXAS1 PTPN22 KCNA1 LGALS1 NAALADL1 SLC22A1 MS4A2 FOXF1 SEC63 MAGEB3 FXYD2 ALDH6A1 SRPX SULT1A4 ATP2A2 EMX2 CLDN18 TRIAP1 EPHX2 DOCK9 TNC CD28 ANKRD7 UCHL1 ZNF165 MYL9 CRIM1 RRAS CFH DRP2 RABL3 CCNG1 RPS5 PRPH2 CYB5R3 EMP1 RPS3A H2BC13 RPS25 TG INPP5J GEM YWHAB CCL20 EPB41L3 THY1 CSF3 ZNF10 PF4 ZNF280A SMAD3 TYMP QKI TRPA1 LMO3 FCGR3B GPRASP1 NAPA VEGFA ALOX12 CAMSAP2 WDR43 ADM REPS2 CD3G SNN SCN9A CAMK2A PFN1 TTYH2 STARD8 C7 EIF4G1 RPS24 GLS2 MAP1B IFNA6 CCL2 PAMR1 PLCE1 LRRC32 PLN LPCAT1 IFI44 ANPEP SPINK1 GNS QPRT DBH IER3 THBS2 MAPKAPK3 GNAI1 HOMER2 PLPBP TFF2 CDH5 PABPC4 SERPINA5 HLA-DRA PCLAF HLA-DMB GAGE8 CD38 VASP SMYD5 CST7 MASP2 ITK FAM168B SLC22A6 TMEM147 LTBP1 RGS11 ABCD2 ITM2A IDH2 DOCK2 GPR37L1 ACADSB CDH6 ADCY7 TNFRSF1B CEL ASNS BICD2 AKR7A3 TUBA3D PHOX2B TMEM97 RHOB MATN3 UBA1 MAPK6 LAMC2 OGG1 ABR SPP2 HBB MTFR1 SLC25A16 DCTN2 BCHE EEF1AKMT3 CLEC11A SHH DMC1 PLSCR1 HAS1 CD247 SOX12 TRIM29 CRYGA NEUROD1 CRHBP RPS4X COL4A1 MAP2K3 PTX3 ADIPOQ LCK NISCH GRM5 RAD51 FCGR2A PTPRM MMP20 CD93 ACTR1B KIAA0040 TARS1 HLA-A KLRB1 IFNGR1 PKM RPL4 GSTA1 DHRS2 PTPRZ1 LITAF PLA2G10 MDK EIF4EBP1 LIPA MN1 CRIP1 NUP58 BAP1 PLEC ARHGAP25 BBOX1 NEDD4 MMP24 AUH ADGRB2 PNLIPRP2 S100A2 FYN F2R CA3 GAS7 COPS2 THOC5 SH3BP2 KDM2A FCHSD2 B9D1 GRB2 SLC2A3 NRXN2 PGC RAB40C ORC4 GAB2 NCR1 RPL35 TPSD1 UQCRB HSDL2 UBR4 SASH3 PLA2G5 RHBDD3 CCL18 SLC4A4 TNNT3 COL11A2 ARSD ADAM9 STIMATE ADRB3 RPL30 PCSK5 CA4 RAC3 AMHR2 ZFC3H1 AMPD3 CHRNB3 CELA3A NPHS1 DBP CBS UCHL3 SEC61G PRRX1 TTC9 LY86 VCL POT1 FAM13C SLC7A7 LRP1 THBS4 CAPNS1 FNTA CLIC1 CHGB EPO F13A1 PRKAB2 COL6A3 GRHPR GFRA2 TPST2 PARD6A CPB1 ST6GAL1 ZNF749 BGN SCN2A MYLK PECAM1 MEF2A TAX1BP3 SEPTIN11 HLA-DMA SYK PRDX3 SLC20A1 LY96 FKBP1A CDK19 GSTA2 NECTIN2 COX6A1 MICB CETN1 LUM RABGAP1 RPL7 WIPI1 CIB1 CD48 ZNF264 GZMB EPHB6 ASIP PDE6C IL10RA PCBD1 DRC4 PNMA2 TKT SPON1 COCH ZNF593 TUBA1B WDR82 MKNK1 RPS7 LHFPL2 LRRC8B ZZEF1 ADORA2B CTSW B3GALT5 UBD PDZRN3 GSN EFEMP2 MAPK8IP1 AMY1A CCL27 ST7 FBLN2 MYOD1 B4GAT1 RIPOR2 ANXA1 RPS4Y1 CD69 UGT2B15 PDE3A AHCY CPN2 CALU NKX3-1 KCNN4 TMEM59 DCLRE1A MAP4K4 DOC2B MAGEA2B FHL2 RGS16 CRYGD AP3B2 SLA RPS26 TM4SF1 PPARG RHOBTB3 HNRNPD TNFSF11 POU3F4 CTSK PSMD13 ZNF22 CIRBP NBL1 BIRC3 PIKFYVE VEGFD COL5A2 SLC25A5 CELA2A AHNAK ALDH1A1 CAPG APOE MACROH2A1 RAB36 AKAP13 FAM153A MECP2 RPL5 RABIF TEK SELP GJA1 OPRD1 TMCC2 INMT MCL1 TRAK1 PCYT2 ZIC2 TNFRSF21 FLNB CASP1 STK3 COL15A1 MMP9 MT1H CTRB2 RAB11FIP3 PARK7 FAT1 CRKL ZNF239 SPR IL1RAP ANKRD46 FSHR DMP1 HIF1A XBP1 AEBP1 LTBP2 RASSF9 C8G MACF1 RTL8C COL8A1 GRM2 PHACTR1 RBFA ELANE ITGA1 UCP2 PDLIM3 KRT17 APLNR CTSC ROCK1 LSP1 RNF44 HBZ SUGP2 FUCA1 TFF1 CCR7 ASCL2 WSCD2 NDC80 APOC4 DCLK1 BBIP1 MPPED1 ALOX5 DDX6 ZEB2 SPARCL1 FLNA INSR IFIT3 MYOC TCL1A SRD5A2 RFNG HOXC5 CD83 CLIP3 PIM2 SMO DUSP1 RCOR1 FILIP1L IRF1 FBN2 CNTFR CA12 HTT CRYAB PDE1B DDOST DOK5 KDM5C SLC43A1 LTF IL1R2 ZNF32 CITED1 TFPI FOSB KIF20B NREP BNIP3L IMPA2 CYB5A SERPINA4 TERT C4orf46 ITGB6 XRCC3 CYP4F2 DUSP2 AAK1 PTPN12 CHL1 SRGAP2 SRSF4 SRGN P2RY14 MYH15 FUT1 HAP1 NPRL3 SPTBN2 ITPRID2 TBX6 PPARD ATP8A1 SERPINB1 GRIA2 AXL GBP2 RGS19 TPT1 CDR2 DIO2 MMP2 ZNF345 RORC RPL8 ENO1 CCNB1 LAMB1 PDC COL9A3 CCN1 C2 PRTN3 SNTB2 SLC17A4 SLC12A5 LGMN ANKRD28 CCL3 IL6 MAPK9 OLR1 IL1RN VNN2 RCVRN SV2B HLA-F HCFC1 SPRR2D CYP21A2 ENTPD2 GRM7 PLXNC1 HABP4 ADAM8 BCLAF3 IGFBP2 SERPINI2 MLLT1 SIX6 CASQ2 PDE1A NCK2 FAM3A DEDD CEP170 CEP170B CSTA F2 H2AC13 KRT19 SEC16A FAM91A1 PYGB WDHD1 ZNF33B GFRA3 ABLIM3 CACNA1D CMC4 AOX1 SCGN KYAT3 HCCS RAB27B WFDC8 TAF1C PDGFRB NR2E1 CD27 S1PR1 DDX39A SEMG1 RASA3 BHLHE40 FAM50A MMP1 NUAK1 AKAP3 ALAS1 EFS CTNND2 IFI6 CRYBB3 MORF4L2 PLEK CYP2C18 RNASE6 LUZP2 PPP6C HSPA8 ZCCHC24 EXOC6B H2AC11 CR2 FYB1 ATP8A2 TRAF3IP3 NKG7 TCF21 HPN UPK3A ENPP1 SIK1 RYR2 ETS1 TNNI3 SEC14L5 NFE2L1 ITGB1 ELMO1 ITGA2 VTI1B KCTD12 TAPBP CACNB2 BAAT TIA1 PLA2G15 HBA1 SRPRA ARHGAP45 GZMA FCN2 NDRG1 NTS OSR2 RPS6KB1 GADD45G CRP ZNF423 TUBGCP3 VSTM4 PCOLCE PEX11A ARHGDIA ATP5PF AADAC NR5A2 LCN2 FOXH1 MYH11 ZYX TPM4 CCDC57 RABGGTB PER2 GSDME RGL1 MEIS1 CEACAM7 TIMP1 SERPINF1 SCNN1G NUP205 FGF6 HDLBP KLF7 HSD17B1 PDE6A PEA15 ABCB1 ECPAS ARID5B MEOX2 GLUD2 GPR137B IRF9 RPL24 NOTCH2 GSTM3 MMP7 TRIM52 TGM5 RPS6 RPS27A HBEGF IFI44L ARID5A FGFR3 ERAP1 GAMT DNAH9 DYRK1A ERF PROS1 SELPLG CASP6 BASP1 COPS5 ABCA4 PPP1R16B ARHGEF7 ZFP36 ATP6V1B2 ADAM22 GAS1 CHD1 PLS1 CD14 PIWIL1 APBA3 C8A KRT33A ACADL GRK5 AIRE CA9 DDX28 SKIC2 RP2 PTTG1 MNT ORC5 IFRD1 CHSY1 P2RX4 CCR4 BTC AP1S1 SPARC CLDN10 NUPR1 SNX13 SVIL S100A9 CLDN5 PPP6R1 ESM1 MEOX1 COG4 KDM4C INTS10 AP3S2 MTHFS GNMT DLC1 COL4A4 ALPK3 HOXB5 SLC16A4 PROCR PLA2G7 FHL1 ESRRG COL17A1 PDIA2 ZNF207 SEPTIN4 FCER1G IGFBP5 AMBP SOCS7 TRIB1 TGIF1 ARHGEF10 SYF2 SNX29 ATRNL1 SOX3 TNFRSF10B FKBP1B SFTPC AGTR2 RMND5B ADGRG2 WHR1 IMP4 TMED3 AKR7A2 AGTR1 CXCL8 ITGB5 FAN1 TEF PRDX1 PLA2G2A GAS2 GBP1 ALB PLOD3 DOCK4 TNFSF4 NFIL3 SPINK4 PEX7 SHROOM2 AHR CNIH3 ACADM DEFA4 SLC25A14 PAGE1 HIBCH MSMB CTRL IFNAR2 UFL1 EDDM3A ADAR CAVIN1 CD79B SEPTIN8 DIRAS3 SEPTIN9 STX10 NNMT MFGE8 SYCP2 NR4A1 ADGRG6 ZFHX2 UNC93A FCGR3A CXCR4 HSD3B1 CACNA1G TARBP2 FOXA1 DDX1 COX7C LAPTM5 HGD GPR183 LCP1 SND1 H4C3 ATP5MJ KMT2D RPS12 DNAJB9 GPR68 DOCK3 BEST1 PDCD2 CDH11 PNLIP CALD1 TPP1 CRYBA1 BCAT1 TASOR PENK SHOX GPX2 RAB4A ACAN MYRF MLLT11 MAGED2 STK25 OLFML1 TDRD3 CDK5R1 COL11A1 RAC2 SETD2 STMN2 COL16A1 SLC4A7 TIAL1 RFX5 PSEN2 FERMT2 IL7R PLA2G1B CDKN3 PRSS16 PPP3CA MPC2 CTSS CD86 ATP5PB SHC1 GOLGA2 PLEKHO2 PDE1C TSPYL2 MRC2 NFKBIL1 FOLR3 P2RX1 SKAP2 PXDC1 COL10A1 ITGA5 GPR37 DEFB1 DLG3 PLCH2 RUNX2 IGFBP3 PRORP HLA-G ISG15 DNASE2 SLC23A2 KPNA2 ALDH1L1 BEAN1 CD3D DNAJB1 DNMT1 F3 SART3 TAGLN OAS1 GEMIN2 GAST HTRA1 SNAPC1 GRK3 ENTPD1 COL1A2 YWHAE UGCG PDE4B TCIRG1 SPTAN1 NEO1 FGD1 CST1 CTSA FOXF2 TUBA1A ABAT CEACAM5 SSBP2 KIF17 CHD2 APOBEC3G NTRK1 DENND5A MNDA TNFRSF1A PEX2 ANKHD1-EIF4EBP3 CD58 PIGH NR2F2 SLC1A4 OR5I1 YIPF2 DDTL CRLF1 TOP2A TMEM187 PYGL CCT6B ING1 PHF8 CPA1 BTBD8 RASSF2 COL4A2 PPP1R12B PTGS2 CACNA1B PASK S100P MT1A RAB32 OTUD4 RPL39 C5orf15 DKK1 ACTA2 ZEB1 PYGO1 PTH IKZF1 CXCL3 BET1 NXPH4 BCL6 TRIB2 PDPN MCM6 SUCO FLI1 CPVL PTH2R LHCGR SLC1A2 PSCA ARPC1B ITGB2 GABRP ITIH1 CYTIP TFF3 TEKT2 CRX RGS1 PLAT LAMA3 S100A11 UBE2D1 LYZ GML PRDM1 MPG JAM3 CDH3 KIAA0319 ZNF217 AP4M1 RGN ADAM19 ZNF510 DGKG CCL4 COPA HOXB2 KCNQ2 CASP5 GJA4 CYP1B1 ACADS AK4 TAF4B AP3M2 FRYL SCAMP5 HSD17B6 SORL1 ENPP2 SERPINA7 MYO1F AJAP1 RPL37 PTPRE LMNB1 SEC23A NRCAM REG1B IFNGR2 CHEK2 LOXL2
Column: 41598_2021_83015_MOESM5_ESM.xlsx-Dataset_DEGs_in_pancreatic_canc-Unnamed_3
Caption: are 965 DEGs in chronic pancreatitis (Table S3), 2060 DEGs in pancreatic cancer (Table **S4**)  Supplementary Table S4

Genes (202): HOXB3 HOXB6 UBP1 EOMES CRX CEBPD TCF12 ONECUT1 MSX1 ZBTB14 HOXA13 MAF MEF2A PAX7 JUND EHF LMO2 HOXA9 PATZ1 MYC TFCP2L1 ZIC1 ISL2 POU3F4 HNF4A PAX5 RARA HOXB7 ELF5 NKX3-1 RAB40B TP53 ELF2 RFX1 MAFK MSX2 NR5A1 ARID3A SF1 ATF1 PPARG STAT1 NOBOX ISX GABPA TAL1 HOXA7 RUNX1 PBX1 WT1 HSF1 PAX4 PRRX2 EN1 FOXA1 PKNOX1 HOXA10 TEAD1 JUN YY1 GATA1 LHX4 DBX2 NFYA SPZ1 GUCY2D MAFB TBXT RXRA MYF5 TCF3 VSX2 PDX1 NR4A2 GBX1 CTCF POU6F1 BACH2 MNX1 NANOG HOXB8 E4F1 EBF1 PRRX1 PITX1 POU4F3 CUX1 SMAD1 BSX PAX6 PPARA BACH1 NKX2-1 HOXB13 DLX3 E2F1 DMBX1 NFIC HOXC6 POU3F3 RORA TFAP2A LHX8 KLF7 SRF INSM1 CREB1 NR5A2 PHOX2A FOXO1 ELK1 VAX2 FOXF2 ZBTB18 HNF1A ESRRA FOXC1 ATF4 FOXK1 ZNF143 HOXD10 FOXJ1 IRF1 ATF6 NR6A1 SP1 OTX1 CDX2 POU5F1 SP4 SIX1 NKX1-1 HOXD8 TBX5 ELF1 HOXC9 HENMT1 TFAP4 OTX2 GLI1 LHX3 HOXB9 PLAGL1 SOX1 REST ATF3 HERPUD1 NRF1 POU3F2 NR1H4 MEIS2 ZNF513 NKX6-1 PITX3 DLX5 ETV7 BARHL1 FOXD1 EGR1 ITGAL JUNB NFE2 ARNT NR1H3 DLX2 FOSB TLX2 HOXB4 SOAT1 RREB1 FEV GBX2 ESR1 GSC HMX1 RUNX2 RBPJ NHLH1 BARX2 ESR2 HOXA3 FOXJ2 CEBPA PLAU HOXC10 BARX1 ZEB1 HOXA5 ELF3 JDP2 POU2F1 TGIF1 FOS DBX1 SPDEF ALX1 ETS1 ESX1 FOXD3 SPI1 ASCL2 GFI1
Column: 41598_2021_83015_MOESM5_ESM.xlsx-Transcription_factor-Analysis_Transcription_factor
Caption: are 965 DEGs in chronic pancreatitis (Table S3), 2060 DEGs in pancreatic cancer (Table **S4**)  Supplementary Table S4

Genes (30): LSP1 TNFAIP2 ACP5 ARHGAP4 S100A4 BST2 IL23A CD27 CD3D SECTM1 RRAS HCLS1 C1QB CD74 PSMB9 PTPN6 LCK PTPRCAP CD247 FCMR GPX1 CD37 FCER1G UBE2L6 LPXN RAC2 TYROBP PSMB8 IFI30 CORO1A
Column: 41598_2021_83015_MOESM10_ESM.xlsx-Sheet1-Gene_name
Caption: these genes in normal tissues is generally lower than that in cancer tissues (Tables **S9**)  Supplementary Table S9

Paper: PMC7873308 (part 2 of 2)
